Gene lists read by software from the paper's tables and supplementary files (Rummagene). Names were converted to human gene symbols, whatever the organism studied; row order is not kept.

Genes (22): CEP290 CHFR CHMP7 CSNK2A3 ERAP2 GSTM1 KHDRBS1 LDAH MLH1 MTAP PDCD2 RPF1 RPL9 RPS27 SCNN1A SLC35E2B SNRPN SPAG16 TUBGCP4 XRRA1 ZNF502 ZNF597
Column: 1415-4757-GMB-44-3-e20210109.nxml--Gene
Caption: We found 46 genes showing bimodal expression in more than one tumor type (**Table 2**)  List of genes showing bimodality for more than one tumor typeTP53PLCD3RPS28C19orf46FKBP1AP1ZNF304GSTT1ZDHHC15AWAT1MAGEA6RPS26P11CYorf15AEIF1AYDDX3YUTYKDM5DRPS4Y1ZFYUSP9YPRKYTMSB4YNLGN4YTTTY15

Genes (18): AWAT1 DDX3Y EIF1AY GSTT1 KDM5D MAGEA6 NLGN4Y PLCD3 RPS28 RPS4Y1 SYNE4 TMSB4Y TP53 USP9Y UTY ZDHHC15 ZFY ZNF304
Column: 1415-4757-GMB-44-3-e20210109.nxml--Gene_1

Paper: PMC8495773
